Paper: PMC8507287
Gene lists read by software from the paper's tables and supplementary files (Rummagene). Names were converted to human gene symbols, whatever the organism studied; row order is not kept.

Column: aging-13-203531-s003.docx-0-Gene
Caption: downregulated in the tumors with high frequencies of the HBV variants (Figure 3B and **Supplementary Table 6**)
Genes (116): ABCC8 AHNAK2 AIRE ALKAL1 AMHR2 ANXA3 ANXA8 APCDD1 APOBEC2 ARL14 B3GNT6 BCAN C1QTNF3 C1QTNF9B CACNA2D2 CACNB4 CALCA CEL CHGB CHP2 CHRNB2 CLDN18 CLDN6 CNTN1 COL11A2 COL22A1 COL9A1 COL9A2 CPNE6 CUZD1 CYP2W1 DNAI3 DPYSL5 ECEL1 EDA2R ERP27 FIGNL2 GABRG1 GDNF GP2 GRIK1 GSTP1 HSD3B1 HSD3B2 IGLON5 IL24 INA ITM2A KCNC1 KCNH1 KCNH2 KRT17 LEFTY1 LEFTY2 LHFPL4 LIN28A LRRTM4 LZTS1 MAGEA10 MAGEL2 MAP1A MATN4 MDGA1 MEST MGAT3 NCAM1 NEXMIF NPAS1 NPW OPRPN OR51B5 P2RY14 PAEP PCSK1 PKP3 PLAAT5 PLD5 PLP1 PNLDC1 PNMA5 POU3F1 PROK1 PTK7 RAB25 RAB44 RBM20 REG4 RFLNA RYR3 SCG3 SCN2B SEZ6L SHOX2 SLC17A8 SLC22A17 SLC28A2 SLC30A2 SLC4A1 SLC7A4 SLC8A2 SLITRK2 SPTA1 SPTSSB ST8SIA3 STAR SYT8 TMEM125 TMEM145 TMIE TNNI2 TRIM67 TTYH1 UNC79 VAT1L XIRP1 ZNF853
